Paper: PMC4516503
Gene lists read by software from the paper's tables and supplementary files (Rummagene). Names were converted to human gene symbols, whatever the organism studied; row order is not kept.

Column: jcmm0013-3485.nxml--Symbol
Caption: for the classical and alternatively activated phenotype as well as genes that deactivate macrophages (**Table 1**)  Targets involved in macrophage activation assessed by microarray analysisTNFaIL1αIL6CHI3L3ARG1ARG2IL10IL1rnSOCS3
Genes (5): ARG1, ARG2, IL10, IL6, SOCS3
